Source: Rummagene, which extracts columns of genes from supplementary tables. Genes are given as human symbols even where the study used another organism, and not in the table's order.

Genes (455): ABI1, ABL1, ABL2, ACSL3, ACSL6, ACVR1B, ACVR2A, AFDN, AFF1, AFF3, AFF4, AKAP9, ALDH2, ALK, AMER1, ANK1, APC, APOBEC3B, AR, ARAF, ARHGAP26, ARHGAP35, ARHGAP5, ARHGEF10, ARHGEF10L, ARID1A, ARID1B, ARID2, ASPSCR1, ATIC, ATM, ATR, ATRX, AXIN1, AXIN2, BARD1, BAX, BAZ1A, BCL11A, BCL11B, BCL2, BCL3, BCL9L, BCLAF1, BCOR, BCORL1, BCR, BIRC3, BIRC6, BLM, BMPR1A, BRAF, BRCA1, BRCA2, BRD4, BRIP1, BTG2, BTK, BUB1B, CALR, CAMTA1, CARS1, CASP3, CASP8, CBFA2T3, CBFB, CBL, CBLB, CBLC, CCDC6, CCNB1IP1, CCND1, CCND2, CCND3, CD274, CD79B, CDH10, CDH11, CDH17, CDK12, CDKN2A, CDX2, CEBPA, CEP43, CHCHD7, CHD2, CHD4, CHEK2, CHIC2, CIC, CIITA, CLTC, CLTCL1, CNBD1, CNOT3, CNTNAP2, CNTRL, COL1A1, COL2A1, COL3A1, CPEB3, CREB3L1, CREB3L2, CREBBP, CRTC1, CRTC3, CSF1R, CSMD3, CTNNB1, CTNND2, CUL3, CUX1, CYLD, CYP2C8, DCAF12L2, DCC, DDR2, DDX3X, DDX6, DICER1, DNAJB1, DROSHA, EBF1, ECT2L, EED, EGFR, EIF3E, ELF4, ELK4, EML4, EP300, EPHA3, EPHA7, EPS15, ERBB2, ERBB3, ERCC2, ERCC4, ERG, ESR1, ETNK1, ETV1, EXT2, EZR, FAM135B, FAM47C, FANCA, FANCC, FANCD2, FANCE, FANCF, FANCG, FAT1, FAT3, FAT4, FBXO11, FBXW7, FCRL4, FES, FGFR2, FGFR3, FGFR4, FH, FIP1L1, FLNA, FLT3, FLT4, FOXA1, FOXL2, FOXO3, FOXP1, FOXR1, FSTL3, FUBP1, GATA2, GATA3, GLI1, GMPS, GNA11, GNAS, GOLGA5, GOLPH3, GOPC, GRIN2A, HEY1, HIF1A, HIP1, HLA-A, HMGA1, HNF1A, HNRNPA2B1, HOOK3, HOXA13, HOXC11, HOXC13, HOXD11, HOXD13, HSP90AB1, IDH1, IDH2, IGF2BP2, IKBKB, IKZF1, IKZF3, IL6ST, IRF4, ISX, ITGAV, ITK, JAK1, JAK2, JAK3, JUN, KAT6A, KAT6B, KDM5A, KDM5C, KDM6A, KIAA1549, KIF5B, KLF4, KMT2A, KMT2C, KMT2D, KTN1, LARP4B, LATS1, LATS2, LEPROTL1, LIFR, LMNA, LPP, LRP1B, LSM14A, LZTR1, MACC1, MAF, MAFB, MALT1, MAML2, MAP2K1, MAP2K2, MAP2K4, MAP3K1, MAP3K13, MAPK1, MB21D2, MDM2, MECOM, MEN1, MITF, MLH1, MLLT10, MN1, MNX1, MPL, MRTFA, MSH2, MSH6, MSI2, MUC1, MUC16, MUC4, MYB, MYC, MYCL, MYCN, MYO5A, N4BP2, NACA, NBEA, NBN, NCKIPSD, NCOA1, NCOA2, NCOR1, NCOR2, NF1, NF2, NFATC2, NFE2L2, NFKB2, NIN, NKX2-1, NOTCH1, NR4A3, NRG1, NSD1, NSD2, NT5C2, NTRK1, NTRK3, NUMA1, NUP98, NUTM1, PAFAH1B2, PALB2, PATZ1, PAX5, PAX8, PBRM1, PBX1, PCBP1, PCM1, PDCD1LG2, PDE4DIP, PHF6, PHOX2B, PICALM, PIERCE2, PIK3CA, PIK3CB, PLAG1, PLCG1, PMS1, POLD1, POLE, POLQ, POLR2A, POT1, PPFIBP1, PPP2R1A, PRDM16, PRDM2, PREX2, PRF1, PRKAR1A, PRKCB, PRKD1, PRRX1, PSIP1, PTCH1, PTEN, PTPN11, PTPN13, PTPN6, PTPRB, PTPRC, PTPRD, PTPRK, PTPRT, PWWP2A, QKI, RABEP1, RAC1, RAD17, RAD51B, RAF1, RALGDS, RANBP2, RARA, RB1, RBM10, RBM15, REL, RET, RFWD3, RGPD3, RGS7, RNF213, RNF43, ROBO2, ROS1, RPN1, RUNX1, RUNX1T1, SALL4, SBDS, SDHA, SEPTIN5, SEPTIN9, SETBP1, SETD1B, SETD2, SF3B1, SFPQ, SFRP4, SH2B3, SIX1, SKI, SMAD2, SMAD3, SMAD4, SMO, SND1, SOX2, SOX21, SPEN, SPOP, SRC, SRGAP3, SRSF2, SS18, SS18L1, STAG1, STAG2, STAT5B, STIL, STK11, STRN, SUZ12, SYK, TBL1XR1, TBX3, TCEA1, TCF3, TCF7L2, TENT5C, TERT, TET1, TET2, TFEB, TFG, TGFBR2, THRAP3, TLX1, TLX3, TMPRSS2, TMSB4X, TNC, TNFRSF17, TOP1, TPM3, TPM4, TPR, TRAF7, TRIM24, TRIM33, TRIP11, TRRAP, TSC1, TSC2, U2AF1, UBR5, USP6, USP8, USP9X, VAV1, VHL, VTI1A, WNK2, WRN, WT1, WWTR1, XPO1, ZBTB16, ZEB1, ZFHX3, ZMYM2, ZMYM3, ZNF331, ZNF384, ZNF429, ZNRF3, ZRSR2
Column: medi-102-e35953-s002.xlsx-Suppl_Table2-Hugo_Symbol

Paper: PMC10637475
